Paper: PMC10127424
Source: Rummagene, which extracts columns of genes from supplementary tables. Genes are given as human symbols even where the study used another organism, and not in the table's order.

Column: 40850_2022_111_MOESM6_ESM.xlsx-Sheet1-Table_S4_Selected_nucleoitde_substitution_models
Caption: In addition to our three mitochondrial genome sequences from E. hatanakai (Eh1), E. uchidai (Eu3**6**)  Additional file 6 : Table S4. Selected nucleoitde substitution models
Genes (13): MT-ATP6, MT-ATP8, MT-CO1, MT-CO2, MT-CO3, MT-CYB, MT-ND1, MT-ND2, MT-ND3, MT-ND4, MT-ND4L, MT-ND5, MT-ND6
